Paper: PMC12217215
Source: Rummagene, which extracts columns of genes from supplementary tables. Genes are given as human symbols even where the study used another organism, and not in the table's order.

Column: 41598_2025_Article_5149.nxml-Table_2-Gene_name; 41598_2025_Article_5149.nxml-Table_3-Gene_name
Genes (13): PTCH1, MYH11, ASXL1, ADGRB3, TGM7, USP9X, BTK, KMT2C, KDM5C, KAT6B, FBXW7, CBL, NOTCH2

Column: 41598_2025_5149_MOESM1_ESM.pdf-1-Unnamed_0
Genes (14): FGFR1, CBL, DST, IKBKB, APC, SYNE1, PIK3CA, KMT2C, TGM7, TAF1, NOTCH2, ATRX, ADGRB3, TP53

Column: 41598_2025_5149_MOESM1_ESM.pdf-2-Gene_name
Genes (12): TAF1, KMT2D, FGFR3, ERCC2, SDHA, SYNE1, TP53, MSH2, DPYD, CREBBP, PIK3CA, DST

Column: 41598_2025_5149_MOESM2_ESM.xlsx-Sheet1-Unnamed_4
Genes (197): RB1, FZR1, ADAMTS20, EXT2, FOXO1, MYH11, FLT3, MYCL, NRAS, TSC2, CSMD3, MARK4, FGFR1, NOTCH1, LTK, STK11, TRRAP, FGFR2, TBX22, KRAS, CREBBP, MITF, PIK3C2B, SOCS1, RUNX1, PKHD1, NUP98, DNMT3A, FANCF, ARID1A, IDH1, APC, SF3B1, SEPTIN9, UBR5, CDH5, BTK, ERBB3, MAP2K2, HNF1A, KEAP1, MYC, MN1, PDGFRA, RALGDS, WT1, MTOR, AMER1, CDH2, ADGRA2, KDM5C, MEN1, TP53, G6PD, MAF, EZH2, DCC, MUTYH, TNK2, ERBB2, PTCH1, CDKN2A, NCOA1, KAT6B, EPHB4, NIN, ATRX, PAX7, CTNNB1, PRKDC, SMARCA4, ROS1, BRAF, BIRC2, NCOA2, AFF1, NF2, ADGRB3, AKT1, ATF1, TRIP11, TSC1, SETD2, TAL1, SYNE1, ARID2, RPS6KA2, KDM6A, LRP1B, GNAS, PLEKHG5, KMT2A, GATA3, AKT2, ETV4, FOXP1, SRC, KDR, NOTCH2, ITGA9, ERBB4, TCF12, RECQL4, EXT1, DICER1, GUCY1A2, AXL, EP400, AFF3, TET1, KMT2C, IKBKB, ADGRL3, KIT, FGFR3, RET, AURKC, TGM7, GATA1, TAF1, BCL10, GATA2, GDNF, CARD11, SAMD9, MLLT10, ALK, ERCC2, EPHB6, PER1, FBXW7, PIK3CD, CDK12, MAML2, AR, NTRK1, SOX11, PGAP3, LPP, PTPRD, MSH2, PTPRT, DPYD, NUMA1, IGF1R, TCF3, WRN, DST, NF1, MMP2, ERG, FANCA, FLT4, ATM, PTEN, NOTCH4, HRAS, CTNNA1, PDGFRB, ITGB3, FN1, NUP214, EP300, ASXL1, ERCC4, USP9X, BMPR1A, MET, FH, SDHA, FLT1, BAP1, PIK3CA, POT1, CRTC1, BCL11B, PLAG1, BLM, CDH1, TCF7L2, EPHA7, FGFR4, TCF7L1, CBL, COL1A1, ABL2, TRIM33, MLH1, CDH20, KMT2D, KNL1, AKAP9, MBD1, TPR, BCL11A, IKBKE, FANCG
